Paper: PMC12780070
Gene lists read by software from the paper's tables and supplementary files (Rummagene). Names were converted to human gene symbols, whatever the organism studied; row order is not kept.

Column: 41598_2025_30396_MOESM1_ESM.xlsx-Tables_S1_1-1_3-Unnamed_3
Genes (227): ZNF518A, LTF, APOD, HGFAC, KLKB1, IQANK1, SERPING1, VPREB1, KMT5C, PLG, C1QA, CACNG2, ADIPOQ, KRT19, IGF2, PEPD, SERPINF2, COL6A3, UBN2, CLU, MGAM, C8G, C7, GLTP, STX1A, ICOSLG, CD5L, SERPINF1, PITPNA, KRT79, C4BPA, CD59, NAA16, KNG1, PGLYRP1, CFP, CILP2, FGA, PPBP, IL2RB, PLA2G7, GPR107, AZGP1, SAA4, CD44, SERPINA3, SERPIND1, CHIA, COMP, PF4, TLN1, F13B, ITIH1, APOA2, GFAP, F11, C1QB, C8A, LCP1, CRP, F5, C1S, AFM, OSMR, SERPINA10, PLS3, DNAH2, C2, LCAT, FAM186B, CLEC4D, COL6A1, OTOGL, IGLL1, TPD52L2, A1BG, LDHC, BARD1, F2, LMTK3, APOB, F9, SULT1E1, CFB, ALB, MAPK15, ECM1, IGK, IL1R1, KRT1, KIF12, SERPINA1, ITIH4, EXT2, C8B, FGFR1, GSN, KCNH3, PCYOX1, NUAK1, LRG1, MTM1, C5, APOM, SETD2, LBP, TDRD6, IDE, CP, KRT14, COTL1, FBLN1, PCNX3, TREML1, KRT75, C6, TTR, F12, SLK, ITGA8, PRG4, CD14, PGLYRP2, MUC12, CPN2, APOE, VCAM1, C9, PLTP, FN1, SOD3, SERPINA7, CPB2, CFH, RAB8B, DMBT1, APOC3, GTF3C1, PON1, ATP5MK, APOA1, HP, LUM, ITIH3, HABP2, FETUB, APOC2, AMY2B, GAREM1, HRG, RBP4, DISP1, C4A, PROC, ACTB, APOC4, A2M, VCL, VTN, CLEC3B, AOC3, KRT10, NOL10, HPX, APOA4, KRT2, C1R, PRDX2, QSOX1, VNN1, PPARD, CD53, HBB, IGF1, SCN2A, APOH, ITIH2, CPQ, ZNF385D, LDHB, ERCC6L2, PHEX, SAA1, C3, SERPINA5, APCS, CPNE1, F10, KRT8, CFD, KTN1, PRAF2, MST1, B2M, SERPINC1, PROZ, KRT20, DPYS, SRGN, IGFALS, CCDC88A, TMOD2, CPN1, MASP1, YWHAZ, IL1RAP, MRC2, EFEMP1, CSF1R, NECAP1, THBS1, CCNK, PIGR, CFI, APOF, GC, C1QC, BAZ1A, TF, LGALS3BP, HHIP, CTSS, MBL2, AHSG, SHBG, CRISP2, NOD2

Column: 41598_2025_30396_MOESM1_ESM.xlsx-Tables_S1_1-1_3-Unnamed_10
Genes (224): CCNK, AMY2B, C4BPA, B2M, MBL2, CRISP2, TF, PGLYRP2, TDRD6, SERPINA10, APMAP, HPX, OSMR, ZNF518A, C1QB, CFP, BARD1, F12, HABP2, ITIH1, SOD3, ERCC6L2, CPN2, PLS3, C3, PIGR, KCNH3, VPREB1, PEPD, ADIPOQ, LDHC, TRIM42, CFI, APCS, CD44, KRT79, PGLYRP1, CLU, ITGA8, EFEMP1, CCDC63, F5, FBLN1, SETD2, HHIP, SERPINA7, TREML1, F10, IL1R1, PLA2G7, NAA16, C1QC, CRP, KRT14, SERPIND1, CPB2, PF4, MASP1, ACTB, C1QA, LDHB, IGFALS, LCP1, IGK, FAM186B, SLK, SERPINF1, AHSG, FETUB, KRT8, C8B, ITIH2, PPARD, ITIH4, TLN1, MASP2, PRDX2, UBR4, PROZ, VCL, C2, AOC3, COTL1, RAB8B, ALB, FGA, IDE, PRAF2, F9, AFM, SERPING1, CPQ, CD5L, CLEC4D, COMP, AHNAK, F11, APOH, SERPINF2, CD14, LBP, PLTP, MTM1, CILP2, HBB, ZNF385D, APOC3, IGF1, COL6A3, VTN, CTSS, HRG, SRGN, C9, DPYS, HP, A2M, C5, GFAP, VCAM1, RBP4, ATP5MK, ALDOA, PCYOX1, CCDC88A, APOA2, APOM, HGFAC, KRT20, SHBG, MAPK15, C8G, C1S, APOD, LTF, PLG, APOB, CP, KRT10, GSN, C6, ZKSCAN2, DNAH2, GPR107, GLTP, SAA4, IGLL1, TPD52L2, KIF12, APOC2, MST1, CPN1, ICOSLG, C1QTNF3, GC, CHIA, LRG1, PROC, CLEC3B, APOC4, SERPINA1, VNN1, F13B, SERPINC1, PITPNA, IGF2, KRT75, LUM, KRT19, SCN2A, KRT2, PRG4, GAREM1, OTOGL, THBS1, CFD, ECM1, TTR, SULT1E1, MGAM, CFH, APOA4, SERPINA5, AZGP1, SAA1, C4A, DISP1, ITIH3, PON1, APOA1, A1BG, QSOX1, PPBP, CMTM5, GTF3C1, KRT1, LGALS3BP, MIA3, UBN2, DMBT1, C8A, IQANK1, TMOD2, APOE, MUC12, KTN1, KNG1, CD59, F2, CFB, BAZ1A, YWHAZ, LDHA, C7, KMT5C, LMTK3, FN1, PCNX3, APOF, SERPINA3, IL1RAP, KLKB1, C1R, LCAT

Column: 41598_2025_30396_MOESM1_ESM.xlsx-Tables_S1_1-1_3-Unnamed_17
Genes (228): LGALS3BP, SOD1, KRT20, HP, GLTP, APOB, DMBT1, TREML1, F9, PGLYRP1, KRT8, COL18A1, GSN, APCS, CD14, PRDX2, TF, PON1, COL6A1, PF4, KCNH3, C5, CHIA, IL2RB, APOC4, C4A, APOA1, SERPINF2, ITIH2, CLU, C8G, LRG1, F10, ADIPOQ, CFP, HPX, CFB, APOD, F11, ATP5MK, COMP, DPYS, SRGN, APOC3, IGK, EFEMP1, KRT1, YWHAZ, CD44, CLEC4D, ITIH1, PSAT1, CTSS, C9, BAZ1A, VPS25, ICOSLG, APOC2, CPN2, CD59, PROZ, APOA4, PPBP, C1QC, MASP1, BARD1, ITIH3, SOD3, C8A, IGF1, FGA, VNN1, GFAP, KRT79, VTN, MED23, RAB17, DISP1, OSMR, APOH, APOF, C8B, C1QTNF3, F12, SULT1E1, CCDC18, APOM, PCNX3, MAPK15, CCDC63, ITIH4, SERPINF1, CPQ, IGFALS, KNG1, SERPINA3, MBL2, CLEC3B, IL1RAP, CPN1, IQANK1, F2, IDE, VPREB1, ITGB3, PEPD, SERPIND1, A1BG, CD53, A2M, C1R, FBLN1, CFD, KRT10, SERPINA10, CPNE1, CFI, CP, IL1R1, MST1, KTN1, CCNK, C4BPA, IGF2, SHBG, CFH, CCDC88A, CPB2, LCAT, SERPINA5, PIGR, NAA16, MASP2, GC, F13B, UBN2, APOE, C7, SERPINA7, C6, SERPINA1, PLTP, NOL10, THBS1, SLK, C1S, LBP, TTR, VCAM1, HHIP, LUM, HBB, C1QB, RBP4, AOC3, ALB, SCN2A, PLA2G7, TPD52L2, SERPING1, FETUB, YAE1, HRG, C1QA, LDHC, CRISP2, RAB8B, LTF, SUSD1, ACTB, FAM186B, KRT19, APOA2, MGAM, HABP2, ITGA8, FN1, MTA2, COTL1, AHSG, IGLL1, PRAF2, PCYOX1, KIF12, LDHB, CILP2, OTOGL, SERPINC1, TDRD6, ERCC6L2, PIK3R5, VCL, MIA3, F5, PROC, KRT75, SAA1, KRT2, SPMIP9, QSOX1, SAA4, TMOD2, FGB, SETD2, PLG, C2, AZGP1, ECM1, HGFAC, CRP, AFM, CD5L, DNAH2, PLS3, ZNF518A, PPARD, LDHA, C3, GTF3C1, AP4B1, PGLYRP2, B2M, AMY2B, COL6A3, ALDOA, KLKB1, MTM1, TLN1

Column: 41598_2025_30396_MOESM1_ESM.xlsx-Tables_S2_1-2_3-Unnamed_3
Genes (90): LRG1, A1BG, TMOD2, APOC4, PON1, CP, HRG, HGFAC, QSOX1, F10, NAA16, PCNX3, BARD1, PEPD, KNG1, SAA1, APOA4, FN1, APOA2, F2, APOH, MTM1, PF4, MBL2, COL6A3, FETUB, HP, AHSG, KRT10, MGAM, CFB, TTR, ITIH4, KRT1, C4A, APOB, PLG, PGLYRP1, TREML1, CPN2, GTF3C1, LTF, C4BPA, F13B, CTSS, UBN2, KRT8, APOA1, ITIH2, AFM, SERPINA10, ALB, ADIPOQ, MUC12, SERPING1, CLU, EFEMP1, KRT79, AMBP, PPARD, DPYS, IL1R1, ERCC6L2, AZGP1, IGLL1, IDE, C1QA, SERPIND1, CLEC3B, LCP1, IGK, PLS3, KRT75, C1R, VNN1, TF, VTN, VCL, KRT19, GC, ITIH3, CFP, ITIH1, LDHB, APOF, THBS1, A2M, SHBG, C1QC, DNAH2

Column: 41598_2025_30396_MOESM1_ESM.xlsx-Tables_S2_1-2_3-Unnamed_10
Genes (81): F11, C9, C1QC, FETUB, KNG1, PON1, F5, F2, PROC, C5, GC, TMOD2, IGK, SAA1, KRT19, SERPING1, CFB, F13B, A2M, LBP, SERPINA10, C8G, APOB, CCDC88A, TPD52L2, VTN, C4A, SERPINA3, ATP5MK, ADIPOQ, BAZ1A, PIGR, ICOSLG, IQANK1, VNN1, CD14, CPN2, SHBG, PLG, C4BPA, C2, C3, AFM, HPX, LRG1, CRP, PCYOX1, PF4, FAM186B, GAREM1, PPARD, HHIP, THBS1, IL1R1, UBN2, NAA16, IDE, PROS1, HRG, ERCC6L2, C7, MTM1, APOA1, SERPIND1, CFI, ALB, LTF, A1BG, HABP2, APOC3, F10, VPREB1, CD5L, ITIH4, F9, CP, PRDX2, C8B, C6, CFH, C8A

Column: 41598_2025_30396_MOESM1_ESM.xlsx-Tables_S2_1-2_3-Unnamed_17
Genes (93): FN1, GC, CFB, BARD1, ERCC6L2, HHIP, SERPINA5, TDRD6, LBP, CRP, VTN, CCDC18, APCS, SERPINA1, FETUB, PLG, KTN1, LDHB, CD5L, CLU, HPX, UBN2, C4A, APOA4, PROS1, AMBP, VPREB1, SAA1, ITGA8, C5, ZNF518A, APOF, MST1, APOB, FAM186B, ECM1, SETD2, F2, FBLN1, TARS3, CLEC3B, ALDOA, SERPIND1, DMBT1, ADIPOQ, KRT19, ALB, F13B, CPN2, ICOSLG, SLC4A1, TMOD2, C6, KRT2, AZGP1, PEPD, RAB8B, SULT1E1, KRT8, SOD3, VNN1, MBL2, AFM, PF4, CFH, HGFAC, CPQ, A2M, PON1, LTF, PPARD, PRDX2, HRG, THBS1, SERPINA10, TF, SHBG, ATP5MK, C4BPA, TPD52L2, CD53, C3, KRT10, SERPINA7, AHSG, GTF3C1, ITIH4, SERPINF2, CFI, A1BG, KRT75, LUM, MGAM
